Paper: PMC10791625
Gene lists read by software from the paper's tables and supplementary files (Rummagene). Names were converted to human gene symbols, whatever the organism studied; row order is not kept.

Column: 41598_2024_51665_MOESM1_ESM.xlsx-Sheet1-Seroprotection_Vic_UGA3_4_Genes
Genes (7): C6orf120, ELFN1, HAGHL, HLA-DOA, P3H1, PPP2R5B, SLC45A4

Column: 41598_2024_51665_MOESM1_ESM.xlsx-Sheet1-Seroprotection_H1N1_UGA3_Genes
Genes (5): DLL1, FURIN, NDUFS3, SLC12A7, TARBP2

Column: 41598_2024_51665_MOESM1_ESM.xlsx-Sheet1-Seroprotection_H3N2_UGA3_Genes
Genes (71): ACOT13, ADHFE1, ADRB1, ANPEP, AP3S1, ARL10, ATG12, BBS5, C2CD5, C9orf40, CACNA1A, CBX7, CGAS, CRMP1, DDB1, DLG5, DYRK3, EGLN1, EIF2AK4, FURIN, GCM2, GPATCH3, GPR12, GRAMD1A, GRM5, GTPBP3, H2AZ2, HK1, HOXA10, HOXA9, HTRA1, JRK, KCNC4, KCTD12, KIF15, KIF2A, KLF10, LRRC37A3, MAP3K12, MAVS, MCIDAS, MESP2, MICB, MINK1, MUL1, NEU1, NOP2, NPLOC4, NRXN2, NT5DC3, NUDC, PAPOLG, PRDM8, PUM1, PYCARD, RBM14-RBM4, RIC1, RNF125, RNF216, SCARF2, SEC14L1, SELENOK, SIN3A, ST6GAL1, TBKBP1, TEAD1, TNFRSF13C, TSPAN10, TUBB3, UCKL1, ZFPM1

Column: 41598_2024_51665_MOESM1_ESM.xlsx-Sheet1-Seroconversion_H1N1_UGA4_Genes
Genes (66): ADRA2A, AHRR, AMDHD2, ANPEP, AP3S1, ARMH4, ASF1A, BMP8A, C9orf40, C9orf85, CALR, CCDC85B, CCSER1, CDC42SE1, CDKL5, CENPT, CHGA, CLIP1, CTSB, DDX60, EIF2AK4, ELAC2, FLVCR2, FNIP1, FOXA1, GCM2, GLB1, GPATCH3, GRK4, GRM5, H2AZ2, HAGHL, HOXA10, HOXA9, KLF10, LGI3, LOX, LTK, MCM9, NOTCH1, NUDC, OTUD7A, OTX1, OVOL2, PAX3, PRPF40A, PRRT4, RIC1, RNF125, RNF26, SATB1, SAYSD1, SCARF2, SEC14L1, SEMA4C, SEMA5B, SFT2D3, SIRPA, TBC1D5, TBX15, TMPPE, TRIM44, TSPEAR, TTC6, WDR33, ZNF165

Column: 41598_2024_51665_MOESM1_ESM.xlsx-Sheet1-Seroconversion_H3N2_UGA4_Genes
Genes (16): BIRC3, C2CD5, CEBPD, DNAH17, EEF1B2, HERC5, MEGF8, OTUD7A, PAPOLG, PDLIM5, RIC1, SEC14L1, SIN3A, SUSD3, TRIM59, UCKL1

Column: 41598_2024_51665_MOESM1_ESM.xlsx-Sheet1-Seroconversion_Yama_UGA3_4_Genes
Genes (7): EEF1B2, JRK, KIF26B, PYCARD, RAD21, RNF207, RPL22

Column: 41598_2024_51665_MOESM3_ESM.xlsx-Immune_Cell_typeProbes-Gene_Symbol
Genes (231): AACS, ABCC1, ABHD17C, ACE2, ACOX3, ACSL6, ADAR, ADGRE3, ADGRF5, ADSS1, ADTRP, ANKRD28, AP5S1, ARFGEF3, ARHGAP39, ARL15, ASIC2, ATG4B, ATP2B4, ATP2C2, ATP6V0D1, ATXN7L1, BRIP1, C13orf42, C20orf96, CA5B, CACNA1A, CAMKMT, CAMTA1, CARD8, CASR, CCDC146, CCDC32, CDH4, CEMIP, CERS3, CFAP61, CFAP65, CHRND, CLN6, CLPTM1L, CLTRN, CMIP, CNBD2, COLQ, CRADD, CREBL2, CREBRF, CRISPLD2, CRKL, CRTC1, CRTC3, CSE1L, CTNNA1, CYP46A1, DARS2, DCHS1, DEFB134, DLEC1, DLG1, DLG2, DLGAP2, DOCK8, DSCAM, E4F1, EBF1, EEFSEC, EFCAB8, EIF4G3, EIF5B, EIPR1, ELMO1, EPB41L4B, ERICH1, EYS, FAM181B, FAM193A, FAM91A1, FANCB, FGF22, FKBP6, FMNL2, FNDC1, FOXP1, FOXRED1, FUT5, FUT8, FYB1, GALNS, GALNT9, GALR1, GAS6, GATA4, GPN2, GRID1, GSPT1, HDAC4, HDAC9, HIPK2, HMBOX1, HMGXB3, HNRNPUL1, HPSE2, HTR3B, IFI16, ILRUN, INPP4B, INPP5B, INTS9, ITPR3, JAML, JPT1, KATNAL1, KCNB1, KCNJ4, KDM2A, KPNA7, KRT8, LIPC, LPIN2, MAD1L1, MAEA, MAN1C1, MAP3K13, MAVS, MGAT3, MORN1, MPPE1, MRPL11, MS4A18, MTHFD2L, MTREX, NCBP3, NDUFV3, NFYC, NKAIN1, NOL4L, NPL, NR6A1, NSRP1, OR14L1, PARD3B, PCDH15, PCMT1, PDE4C, PHF20, PITPNB, PKD1, PKP3, PLGLB1, POLR3B, POLR3D, POLR3E, PPM1H, PRDM11, PRIM1, PRKAR1B, PRKCA, PRKN, PSEN2, PSMB7, PTDSS2, RAB3A, RABEP1, RBFOX3, RBM17, REDIC1, RFTN1, RFX1, RFX4, RHOH, RHOQ, RIGI, ROCK1, RPL18A, RPTOR, SCAMP4, SCARB1, SDCCAG8, SGCD, SGSM3, SH3RF1, SIRAL1, SIRT3, SLC24A4, SLC25A25, SLC35D1, SLC4A10, SLC7A7, SMOC2, SMOX, SPG7, SPON1, STOX2, STX10, SUMO2, SV2C, SVOPL, SYNJ2, TAB1, TAF1B, TBC1D22A, TESMIN, TMEM132B, TMEM132D, TMEM238, TNKS, TNNT1, TNRC6B, TRANK1, TRIM33, TRIM36, TRIM38, TRIM44, TRIM6-TRIM34, TRIM72, TSNARE1, UACA, UBE2Z, UFD1, UHRF1, WDFY4, WDR4, WDR86, WIPF2, XKR8, YAP1, ZNF641, ZNF774, ZNF814, ZP1

Column: 41598_2024_51665_MOESM3_ESM.xlsx-AgeProbes-Gene_Symbol
Genes (1303): AAGAB, AARS2, AASDH, AATF, ABCC6, ABCC9, ABCF1, ABHD16A, ABLIM1, ABLIM2, ABTB2, ABTB3, ACACA, ACADVL, ACIN1, ACKR2, ACOT13, ACOT7, ACSS3, ACTB, ACTN1, ACTN4, ACTR8, ADAM12, ADAM17, ADAM22, ADAMTS10, ADAMTS17, ADAMTS4, ADAMTS5, ADAMTSL2, ADAMTSL3, ADCK1, ADCY1, ADCY7, ADCY8, ADGRA2, ADGRL1, ADIPOR2, ADISSP, ADPRHL1, AEBP2, AFAP1L1, AFF2, AFF3, AGAP3, AGBL4, AGO3, AGPAT3, AHI1, AHNAK2, AIG1, AIM2, ALG9, ALK, ALKBH3, ALLC, ALMS1, ALOX15, AMDHD2, AMER1, AMMECR1, AMPD3, AMPH, ANAPC1, ANAPC5, ANGPT4, ANK1, ANK3, ANKFN1, ANKMY2, ANKRD11, ANKRD28, ANKRD36, ANKRD44, ANO4, ANO8, ANTXR1, ANXA6, ANXA7, AP2A2, AP5B1, AP5M1, APH1A, APOB, APOF, AQP3, ARAP2, ARHGAP23, ARHGAP31, ARHGAP39, ARHGAP44, ARHGAP45, ARHGEF18, ARHGEF3, ARHGEF4, ARHGEF7, ARID1A, ARID4B, ARIH1, ARL17A, ARMC12, ARPP19, ARSJ, ARVCF, ASB8, ASH1L, ASIC2, ASIP, ASPH, ASRGL1, ATAD5, ATF3, ATF6B, ATG16L1, ATG9A, ATP11A, ATP13A1, ATP13A3, ATP1A4, ATP2B2, ATP2B3, ATP4B, ATP6V0A1, ATP6V1E1, ATP8A2, ATPAF1, ATRNL1, ATXN1, ATXN7L1, B3GAT3, B3GLCT, B4GALNT1, BAG5, BANP, BAZ1B, BBS2, BCAS4, BCKDK, BCL2L13, BCO1, BFSP1, BIK, BLM, BLTP1, BLVRA, BMPR1B, BOC, BRD2, BRDT, BRINP3, BRSK2, BSN, BSND, BTBD10, BTBD2, BTG2, BTN2A2, BZW1, C10orf90, C12orf42, C14orf93, C16orf90, C16orf95, C19orf18, C1S, C1orf159, C1orf198, C1orf21, C3orf52, C6orf136, CA5A, CABIN1, CACNA1A, CACNA1C, CACNA1H, CACNA1I, CACNA2D2, CACNB2, CACNG2, CADPS, CADPS2, CALCB, CALN1, CAMK2D, CAMK2G, CAMSAP2, CAMTA1, CAPN1, CAPN15, CAPN8, CAPZB, CARD11, CARD14, CASR, CAT, CATSPER1, CATSPERB, CATSPERE, CATSPERT, CBLB, CCDC13, CCDC15, CCDC200, CCL27, CCNY, CCSER1, CD200, CD209, CD274, CD300A, CD37, CD3E, CD86, CD8A, CDC16, CDC37, CDC42BPA, CDC42SE2, CDH1, CDH12, CDH15, CDH22, CDH4, CDH9, CDHR2, CDIP1, CDK12, CDK17, CDK19, CDK6, CDKL4, CDKL5, CDKN3, CELA2B, CELSR1, CEP112, CEP350, CEP41, CEP63, CEP85, CERK, CES4A, CFAP161, CFAP251, CFAP47, CFAP54, CFAP74, CGNL1, CHAF1B, CHD2, CHFR, CHGA, CHIT1, CHKA, CHLSN, CHRNB4, CHRNE, CHUK, CIITA, CISH, CLEC16A, CLEC17A, CLMB, CLOCK, CLPTM1L, CLSTN1, CLYBL, CMIP, CMKLR1, CMTR1, CNIH3, CNNM4, CNOT1, CNR2, COL14A1, COL18A1, COL21A1, COL23A1, COL26A1, COL6A2, COMMD1, COP1, COQ8B, CPA6, CPAMD8, CPED1, CPT1A, CRADD, CRAMP1, CREB3L3, CRTAP, CRTC3, CSGALNACT1, CSMD2, CSNK1G1, CSNK2A2, CTAGE4, CTCF, CTDSPL, CTIF, CTNNA1, CTNNBIP1, CTNND1, CUEDC1, CUL4A, CUL9, CYB5B, CYFIP1, CYP21A2, CYP2F1, CYP3A4, CYP4Z1, CYSTM1, CYTH1, DAB1, DAP3, DAPP1, DARS2, DCAF1, DCAF7, DCDC2B, DCDC2C, DCHS2, DCLK1, DCTN4, DDX20, DDX31, DDX46, DDX6, DENND11, DENND1A, DENND2B, DENND5B, DERA, DGKD, DGKH, DGKI, DGKZ, DHTKD1, DIDO1, DIP2C, DIPK1A, DIS3L2, DISP3, DKK2, DLC1, DLEC1, DLGAP2, DNAAF1, DNAH2, DNAH9, DNAJB6, DNAJC6, DNMT1, DOCK4, DOCK5, DOK7, DPF2, DRAXIN, DSCAM, DSN1, DST, DTNB, DUS2, DUSP1, DYNC1LI2, DYRK3, E2F2, EBF4, ECH1, EDC4, EDN1, EEFSEC, EEIG2, EFCAB3, EFCAB6, EFHC2, EFR3B, EGFL6, EHBP1, EHMT1, EIF2S3, EIF3H, EIF4G3, EIF5B, ELF2, ELF5, ELSPBP1, EML1, EML6, EMP1, ENOX1, ENTHD1, ENTREP2, EPB41L4A, EPHB4, EPHX2, EPS15L1, ERC2, ERCC1, ERG, ERICH1, ERN2, ERRFI1, ETV6, EYA4, EYS, F5, FADS3, FAM131C, FAM156A, FAM193A, FAM20B, FAM20C, FAM227A, FAM91A1, FANCA, FBLN5, FBXO42, FCGR2C, FCGRT, FCHSD2, FDXR, FGD2, FGF13, FGFR2, FHIT, FHL2, FHOD1, FIG4, FIP1L1, FKBP5, FMN1, FNBP1, FNDC1, FNDC3B, FOXK1, FOXP1, FREM3, FRMD4A, FRMD5, FRMD6, FRMD7, FSHR, FSTL4, FTO, FUCA1, FXYD5, FYN, FYRD1, G6PC1, GABBR1, GABRA2, GABRB1, GALNS, GALNT10, GALNT14, GALNT9, GAS7, GASK1B, GBF1, GCH1, GCNT2, GGCX, GLCCI1, GLDC, GLOD5, GLP2R, GLYATL1, GML, GNA11, GNA14, GNAO1, GNB1, GNB5, GNPNAT1, GPAT4, GPC5, GPKOW, GPR158, GPR161, GPR19, GPR37L1, GPT2, GRAMD1B, GRAMD4, GRB10, GRB14, GRB2, GREB1L, GRID1, GRIP1, GRK2, GRK4, GSDMA, GSE1, GTPBP1, GTPBP10, GTPBP8, HACL2, HADHA, HARS1, HDAC2, HDAC9, HEATR1, HES2, HHAT, HIF3A, HIVEP3, HLA-DOB, HNRNPA2B1, HOXB7, HSF2BP, HSPA12B, HTR3B, HYAL1, HYCC1, HYDIN, IFIH1, IFT140, IFT54, IFT80, IFT81, IGDCC3, IGF2BP2, IGF2R, IGSF11, IHO1, IL13RA1, ILDR2, ILF3, IMPA2, INSL5, INTS1, INTS3, IQCE, IQCJ-SCHIP1, IQCN, IQGAP3, IQSEC1, IRAG1, IRF4, ISM2, ITGAE, ITGB3, ITPK1, ITPKB, ITPR2, ITPR3, ITSN1, ITSN2, JADE3, JAK1, JAM3, JARID2, JPH3, JUP, KANSL1, KANTR, KAT2B, KAZN, KBTBD11, KCNB2, KCNE4, KCNG4, KCNH6, KCNJ6, KCNK13, KCNQ1, KCTD19, KDM2A, KDM4B, KDM5A, KEAP1, KIAA0513, KIDINS220, KIF13A, KIF15, KIF22, KIF26B, KIF3B, KIFAP3, KLC1, KLF3, KLHL12, KLHL18, KLHL29, KLHL3, KMT5B, KNL1, KRT23, KRT35, KRTAP4-2, KRTDAP, KSR2, LAIR1, LAMA2, LANCL2, LARP4, LASP1, LCLAT1, LCP2, LDB2, LDLRAD4, LEKR1, LEPR, LGR6, LIAS, LIMA1, LIMCH1, LIMD1, LIN7C, LMNA, LMOD1, LPA, LPAR2, LPCAT1, LPCAT2, LPIN1, LRGUK, LRPAP1, LRRC20, LRRC23, LRRC28, LRRC37A3, LRRC4C, LSP1, LTF, LY6G5C, LYRM9, MACROD1, MACROD2, MAD1L1, MAEA, MAGI3, MAMLD1, MAOA, MAP3K19, MAPK6, MAPK8, MAPK8IP3, MAPKAPK3, MAPKBP1, MAPT, MARCHF1, MARCHF8, MARK3, MARK4, MAU2, MCF2L2, MCOLN2, MDN1, ME3, MEIOSIN, MFAP3, MFNG, MGAT4A, MGRN1, MICA, MICAL2, MICALL1, MICU1, MKX, MLH1, MLLT1, MMP8, MMS22L, MOK, MORC1, MOSMO, MPPED1, MPPED2, MPRIP, MPZL3, MROH2A, MROH8, MROH9, MRPL23, MRPS18B, MRTFB, MS4A8, MTTP, MUCL1, MUL1, MXRA7, MYH14, MYL5, MYO10, MYO16, MYO1A, MYO1D, MYO5B, MYO9A, MYOM2, MYPOP, NAA60, NACC1, NAE1, NANOS3, NAP1L4, NAT10, NAV1, NAV2, NAV3, NBDY, NBEAL1, NCAN, NCK1, NCK2, NCOR2, NCS1, NDOR1, NDUFA10, NDUFA11, NEGR1, NEK1, NES, NEXMIF, NF1, NF2, NFASC, NFIA, NFIC, NFIX, NGDN, NHEJ1, NHERF4, NHLRC1, NHSL3, NINL, NKAIN3, NLRC5, NMNAT2, NNMT, NOC2L, NOC3L, NOL10, NOL9, NOPCHAP1, NOTCH2, NPEPPS, NPHS1, NPR3, NPTX1, NPW, NRG2, NRG3, NRIP3, NRXN2, NRXN3, NSF, NSG1, NUCKS1, NUDT14, NUFIP1, NUP98, NVL, OAZ1, OBSCN, OGDH, ONECUT3, OPCML, OPHN1, OR2AG1, OR3A2, OSBP2, OSBPL10, OSTM1, OTOA, OTUD7A, OVOL2, P2RX1, P4HA2, PABIR3, PACRG, PACS1, PACS2, PAFAH1B1, PALD1, PALS2, PAN2, PANK4, PAQR5, PARD3B, PARP1, PASD1, PAX7, PCMT1, PCNT, PCNX3, PCOLCE2, PCSK6, PDCD1LG2, PDCD6IP, PDE1A, PDE1C, PDE3B, PDE4A, PDE4C, PDE4D, PDE6A, PDHX, PDPK1, PDSS2, PECAM1, PELP1, PEX14, PFKM, PGAP6, PGM2, PGPEP1, PHF12, PHF14, PHF20, PHLDB1, PI16, PICK1, PIEZO2, PIGX, PIK3C2B, PIK3R4, PIP4K2A, PITPNM3, PKD1, PKIG, PLAAT1, PLCB1, PLEKHA8, PLEKHB1, PLEKHG1, PLEKHM2, PLGLB1, PLPPR1, PLVAP, PLXNA2, PLXNA4, PLXNB1, PMP22, PNLIPRP2, PNPLA1, PODNL1, POLR2A, POLR3F, PPARG, PPARGC1A, PPCDC, PPFIA2, PPFIA4, PPP1CC, PPP1R10, PPP1R9A, PPP2CA, PPP2R2B, PPP2R5C, PPP6R3, PPRC1, PRCC, PRDM11, PRDM16, PREX1, PRKAA2, PRKAR1B, PRKCA, PRKCZ, PRKG2, PROM1, PRPSAP1, PRPSAP2, PRR14L, PRR22, PRUNE1, PSMB7, PSMD11, PSMG3, PSORS1C1, PSTPIP2, PTER, PTK2B, PTK7, PTPN12, PTPN14, PTPRF, PTPRJ, PTPRT, PTPRZ1, PUM3, PUS10, QTRT2, R3HCC1L, R3HDM2, R3HDM4, RAB11A, RAB11FIP5, RAB6A, RAB7A, RABGAP1L, RAC2, RACGAP1, RAD23A, RAD51B, RAI1, RALY, RAPGEF1, RAPGEFL1, RASGRF1, RBFOX1, RBFOX2, RBFOX3, RBM17, RBM19, RBM41, RBM42, RBM6, RBMS2, RBPJ, RCOR1, RELA, RELN, RERE, RFX8, RGS12, RGS17, RGS7BP, RHEB, RHOA, RHOH, RIMKLB, RIMS1, RIN1, RIOK1, RIPOR2, RNASET2, RNF103-CHMP3, RNF144A, RNF157, RNF17, RNF223, ROCK1, RORB, RP1, RPL26, RPL7L1, RPS6KA2, RRBP1, RREB1, RSL1D1, RSPRY1, RSRC1, RTN3, RUNX1, RUNX1T1, RUNX2, RXFP3, RXRA, SAE1, SAMD5, SAMD8, SAP130, SARS2, SAXO4, SBK1, SBNO2, SCAND3, SCAPER, SCFD2, SCGB2B2, SCGN, SCN11A, SCNN1D, SDC1, SDCCAG8, SDK2, SEC14L5, SEC16A, SEC61A2, SELP, SEM1, SEMA6B, SEPTIN10, SERINC5, SERPINI1, SETD5, SETDB1, SFXN1, SGSM3, SH2D3A, SH3GL3, SH3PXD2A, SHANK2, SHISA7, SHISAL1, SIDT2, SIGLEC6, SIK2, SIK3, SIL1, SIMC1, SIRAL1, SKAP1, SKI, SLC12A8, SLC19A3, SLC22A14, SLC22A3, SLC24A4, SLC25A17, SLC25A18, SLC25A22, SLC25A48, SLC26A11, SLC26A6, SLC27A3, SLC29A1, SLC2A5, SLC30A3, SLC34A2, SLC35F1, SLC35F4, SLC38A6, SLC39A11, SLC39A4, SLC39A9, SLC43A2, SLC4A1AP, SLC4A8, SLC6A17, SLC7A5, SLC8A3, SLC9A3, SLCO2B1, SLCO4A1, SLFN12L, SLFN5, SMAP2, SMARCC1, SMCP, SMG6, SMOC2, SMPD3, SMURF1, SMYD3, SNAPC2, SND1, SNTB1, SNX24, SNX29, SNX8, SORBS1, SORBS2, SORCS2, SORCS3, SORD, SOSTDC1, SOX6, SP100, SP4, SPAG16, SPATA13, SPATA33, SPATA7, SPATS2, SPG11, SPG7, SPI1, SPOCK1, SPSB4, SPTLC2, SQSTM1, SRPK1, SRPK2, SS18L1, ST3GAL3, ST8SIA2, STARD9, STK25, STK31, STK35, STRBP, STT3A, STUM, STX1A, STX1B, STX2, STXBP5L, STYXL1, SULT4A1, SUMO3, SUPT3H, SVOP, SWT1, SYAP1, SYF2, SYNC, SYNE3, SYNPO2, SYNPR, SYT2, TAF1, TAF15, TALDO1, TAOK2, TARBP1, TBC1D14, TBC1D16, TBC1D22A, TBC1D24, TBC1D30, TBC1D5, TBC1D9, TC2N, TCEANC, TCERG1L, TCF12, TCF20, TDRD9, TEAD1, TEAD3, TENM2, TENM4, TERF2, TERT, TESC, TEX264, TF, TGIF1, THADA, THAP8, THSD4, TIAM2, TIMELESS, TLK2, TLR7, TMCO4, TMED8, TMEM132B, TMEM201, TMEM221, TMEM272, TMEM33, TMEM39B, TMEM50A, TMIGD2, TNFRSF10A, TNFRSF1B, TNFRSF8, TNIK, TNIP1, TNIP2, TNR, TNRC6B, TNRC6C, TNXB, TOM1L1, TOP6BL, TOX2, TPM1, TPPP, TPRX1, TRABD2B, TRAIP, TRERF1, TRHR, TRIM2, TRIM31, TRIM40, TRIM65, TRIO, TRIP10, TRMT1, TRMT11, TRPC3, TRPC5, TRPM3, TRPM4, TRPM7, TRRAP, TSC2, TSC22D2, TSGA10, TSLIG1, TSNARE1, TSPAN16, TSPAN4, TSR3, TTC28, TTC7B, TTLL5, TUBB, TUBB2B, TUBGCP3, TULP4, TWF2, TWIST2, TXNRD1, TYMP, TYR, UBASH3B, UBE2H, UBE3C, UBR2, UFD1, UGGT1, ULK2, UNC5A, UNC5C, UNC79, UNKL, UPF3A, UQCRC1, USP10, USP28, USP30, USP43, USP49, USP54, USP6NL, USP7, USP9X, UTP4, UTRN, VAC14, VARS2, VAV2, VCL, VDAC3, VEGFD, VGLL4, VOPP1, VPS13D, VPS33A, VPS37D, VPS52, VRK3, VSX2, VTI1A, WASF2, WASF3, WBP1L, WDFY1, WDR7, WDR82, WFS1, WRAP73, WWP1, XCR1, XDH, XPO6, XPO7, XXYLT1, XYLB, XYLT1, YAP1, YJU2B, YWHAE, ZBTB11, ZBTB40, ZBTB48, ZC3H7A, ZCCHC14, ZDHHC13, ZDHHC18, ZFAT, ZFHX3, ZFP1, ZFPM1, ZKSCAN1, ZKSCAN5, ZMAT3, ZMAT4, ZNF14, ZNF148, ZNF185, ZNF19, ZNF263, ZNF274, ZNF3, ZNF318, ZNF384, ZNF385C, ZNF385D, ZNF407, ZNF500, ZNF512, ZNF528, ZNF560, ZNF565, ZNF566, ZNF589, ZNF609, ZNF639, ZNF667, ZNF75A, ZNF765, ZNF771, ZNF778, ZNF84, ZNF843, ZNF846, ZP1, ZSCAN1, ZSCAN18, ZSWIM5

Column: 41598_2024_51665_MOESM3_ESM.xlsx-MetabolismProbes-Gene_Symbol
Genes (678): A1CF, AANAT, ABCC5, ABLIM2, ABR, ACAD8, ACER1, ACER3, ACKR2, ACOT11, ACOX3, ACSF3, ACSS1, ACTR1A, ADAM12, ADAMTS2, ADAMTSL2, ADARB1, ADCY10, ADCYAP1, ADGRA1, ADGRB1, ADIPOR2, ADK, AFG1L, AFG3L2, AGBL1, AIFM3, AJAP1, AKAP10, ALDH1L1, ALG14, ALMS1, AMH, ANKRD18B, ANKRD24, ANKRD36B, ANKS1B, APBB1IP, AQP1, ARHGAP23, ARHGAP35, ARHGAP39, ARHGAP45, ARHGEF11, ARHGEF12, ARHGEF7, ARID3A, ARK2N, ARMCX5-GPRASP2, ASB13, ASCC1, ASPNAT, ASTN2, ATCAY, ATF6, ATL2, ATP11A, ATP11B, ATP13A1, ATP2B2, ATP6V0A4, ATP8A2, ATPAF1, ATRNL1, AXIN1, B4GALNT3, B4GALT5, BRF1, BRWD1, BSN, BTRC, C17orf100, C17orf67, C19orf81, C2orf42, C3, C8orf34, CA5A, CABP1, CACNA1A, CACNA1B, CACNA1C, CACNA1E, CACNA1H, CACNA1I, CACNA1S, CACNA2D2, CADPS2, CALCB, CALN1, CAMK2B, CAMTA1, CAPN1, CAPN3, CASKIN1, CASP9, CASZ1, CBARP, CBL, CCDC107, CCDC178, CCDC187, CCDC200, CCDC78, CCNL2, CD300A, CD300LG, CD40LG, CDC37, CDC42BPB, CDC42SE2, CDCA7L, CDH1, CDH4, CDH6, CDK14, CDK19, CDKL3, CDKL4, CDT1, CELSR1, CEP85, CFAP43, CFAP77, CHD5, CHD9, CHFR, CHKA, CHN2, CMTM8, CNNM2, CNPY3, COL23A1, COL24A1, COPZ1, CPAMD8, CPLX1, CPS1, CPSF3, CPT1A, CRACR2A, CREB3L3, CRMP1, CROCC2, CRTC1, CRTC2, CSMD1, CSMD2, CSNK1A1, CTNNBL1, CUBN, CUX2, CWH43, CXCL16, CYFIP1, DAAM1, DAB1, DDX17, DGCR8, DIDO1, DIP2C, DIS3L2, DLG3, DLGAP1, DLGAP2, DMTN, DNAH17, DNAJC17, DNMBP, DNMT3A, DOP1A, DPP6, DRC11, DSCAM, DSCAML1, DTNA, DUS2, DUSP22, DYNC1H1, DYRK3, EBF3, EHMT1, EIF4E2, EIF4G3, ELFN1, ELMO3, EML1, ENAH, ENTREP2, ERG, ESCO2, EVI5L, EVL, EXOC6B, EXT1, F7, FAF1, FAM174C, FAM184A, FAM194C, FAM89A, FAT1, FAXC, FBRSL1, FBXL19, FBXO42, FGD2, FGD4, FGFR3, FIG4, FLYWCH1, FMN1, FOXA3, FOXP1, FRMD4A, FRMD8, FSTL3, GABRG3, GAK, GALNT13, GALNT9, GATB, GCM2, GDAP1, GFOD1, GFOD2, GIMAP2, GIPR, GLIS1, GLP1R, GMDS, GMPPB, GNA11, GNG7, GOLGA6L10, GOLGA7, GPALPP1, GPATCH1, GPC6, GPR160, GPR179, GRAMD1B, GRAMD4, GRIN3A, GRTP1, GSE1, GSTO1, HCN2, HDLBP, HEPACAM2, HIPK1, HMCES, HMGB1, HMX1, HNRNPA1L3, HS6ST3, HSF2BP, HSPA1B, HSPBAP1, HTT, IARS2, IFT43, IFT54, IGFBPL1, IHO1, IKZF3, IL19, IL1RAPL2, INTS1, INTS14, IP6K2, IPO9, IQANK1, IQCE, IQCM, ISLR2, ITFG1, IZUMO2, JAZF1, JHY, KCNA2, KCNC1, KCNJ16, KCNJ6, KCNN1, KCNN3, KDELR3, KDM2A, KDM4B, KDM5A, KIAA1217, KIAA2013, KIF15, KIF1A, KIF26A, KIF26B, KIFC3, KIT, KLC1, KLHL11, KLK2, KRT40, KRT74, KRT86, KSR2, KYAT1, LANCL2, LCLAT1, LDLRAD4, LHB, LILRB1, LIMA1, LIN9, LINGO2, LLGL2, LMF1, LPAR2, LPCAT1, LPGAT1, LPIN1, LRAT, LRFN2, LRP5, LRP8, LRRC43, MAD1L1, MAGI1, MAN1A1, MAN2B2, MANBAL, MARCHF11, MAST2, MAST3, MBD3, MBTPS1, MCEE, ME3, MECOM, MED16, MED29, METTL24, MFSD2A, MGAT5, MGAT5B, MGRN1, MICU1, MIDEAS, MINK1, MLST8, MNAT1, MORC4, MORN1, MPP4, MROH2A, MRTO4, MSL3, MTCH1, MTG2, MTHFSD, MTNAP1, MTUS2, MUC2, MUC5B, MYL12A, MYO5C, MYO7A, NACC1, NAGPA, NAV1, NAV2, NCKAP5, NCLN, NCOA7, NDOR1, NDUFA10, NEURL1B, NFIC, NIBAN3, NLGN4X, NLRC3, NLRP2, NPAS1, NPHP4, NRM, NRP1, NT5M, NTMT1, NTN1, NUP214, NUP58, NWD2, NXPH1, NYAP1, OCRL, OPA3, OR1F1, OTUB1, OTUD7A, OVCH2, P2RX7, PACS1, PACSIN2, PADI4, PAFAH1B1, PANX2, PAPOLA, PARVG, PAX5, PCBP3, PCGF6, PCSK6, PDE6B, PDIA2, PDIA5, PDPK1, PDXK, PGAP3, PGAP6, PGBD5, PGM2, PGM5, PGPEP1, PGS1, PHACTR2, PHACTR3, PHC2, PHF20, PHOX2B, PI4KA, PICK1, PIEZO1, PIK3C2A, PINX1, PIP4K2A, PIP4K2C, PIP5K1C, PKD1L2, PLA2G2A, PLA2G4C, PLA2G4F, PLCH2, PLEKHA6, PLIN5, PLPPR3, PLXDC2, PNMA5, POLE, POTEG, POU6F2, PPCDC, PPME1, PPP1R16A, PPP2R2A, PPP4R4, PPP5C, PRDM16, PRELID2, PREP, PRKAA1, PRKAR1B, PRKCZ, PRKG2, PRKN, PRPSAP2, PSORS1C1, PTCHD1, PTDSS1, PTEN, PTPN3, PTPN9, PTPRD, PTPRM, PTPRN2, PUS7, PYY, RAB11B, RAB11FIP5, RAB6A, RAB9A, RADIL, RASA2, RASA3, RASGEF1A, RBFOX1, RBFOX3, RBMS3, RELN, RER1, REXO1, RGPD2, RGS10, RGS14, RHBDF2, RIC1, RIMS2, RINL, RMI2, RNF20, RNF213, RNGTT, RPH3A, RPS6KA2, RSRP1, RTN3, RUVBL2, SACK1F, SACS, SAE1, SARS1, SBSN, SCAI, SCARB1, SCGB1A1, SCML4, SCRT1, SCUBE3, SEC14L5, SEC63, SEM1, SEMA6C, SEMA7A, SEPTIN9, SETBP1, SETD1A, SETD4, SGMS1, SH3KBP1, SH3RF3, SHANK3, SHE, SHISA3, SIL1, SIMC1, SIN3B, SIPA1L2, SIRPB2, SIRT2, SKAP1, SKAP2, SLC12A7, SLC17A9, SLC25A17, SLC25A21, SLC29A4, SLC38A6, SLC39A11, SLC39A14, SLC41A3, SLC43A2, SLC6A9, SLC7A5, SLC7A6, SLC9A3, SLCO2B1, SLCO4A1, SLCO5A1, SMOC2, SMYD3, SND1, SNTG2, SNX18, SNX4, SNX8, SORCS2, SORCS3, SPATA31C2, SPATS2, SPC24, SPIN1, SPIRE1, SPMIP6, SPON2, SPPL3, SRD5A1, SRGAP2, SSU72, ST3GAL5, STARD7, STK10, STRBP, SUFU, SUSD6, SV2C, SYT7, TADA2B, TAFA5, TBC1D1, TBC1D14, TBC1D16, TBXA2R, TCEAL9, TCF20, TCF3, TDRD10, TECPR2, TENM1, TENM2, TERF2, TERT, TET3, TEX11, THADA, THOC3, THOP1, THSD4, TLE2, TMEFF2, TMEM132B, TMEM132D, TMEM178B, TMEM179, TMEM185B, TMEM223, TMEM255B, TMEM259, TMTC4, TNRC18, TOLLIP, TOP1MT, TPTE2, TRABD2B, TRIO, TRIP4, TRPM5, TRRAP, TSNARE1, TSPAN33, TTC13, TTC28, TTLL10, TTYH3, TUT4, TWF2, TXN, TXNDC11, TXNRD1, TYW1B, UBAC2, UBE2J2, UBTD2, UNC13A, UNC79, VAT1L, VAV2, VPS33A, VPS53, WAS, WASHC4, WBP1L, WDPCP, WDR44, WDR88, WNK2, WNT3, WNT6, WNT7B, WT1, XKR4, XRN2, YBEY, ZBTB44, ZC3H18, ZC3H7B, ZCCHC12, ZCCHC14, ZFP14, ZKSCAN1, ZNF10, ZNF239, ZNF382, ZNF444, ZNF516, ZNF536, ZNF546, ZNF761, ZNF787, ZRANB1
